Paper: PMC12128390
Gene lists read by software from the paper's tables and supplementary files (Rummagene). Names were converted to human gene symbols, whatever the organism studied; row order is not kept.

Column: 12969_2025_1114_MOESM1_ESM.xlsx-Supplementary_table1-Unnamed_7; 12969_2025_1114_MOESM1_ESM.xlsx-Supplementary_table1-Unnamed_15
Genes (93): ADM ARID4B ATF2 ATF3 BCL11B BCL6 BCOR CCNT2 CHD4 ELF3 ETV4 EZH2 FOSL1 FOXA3 GATA1 GATA4 GATAD2A GFI1B HDAC8 HMG20B HP INSM2 IRF1 JUNB JUND KDM5B KLF1 KLF11 KLF7 KLF9 MBD1 MLX MXD3 MXD4 MYNN NCOA1 NCOR1 NFE2L2 NFIA NFRKB NFYC NR2F1 PBX2 PHF8 RAD21 RARA RCOR2 RERE REST RFX1 RNF2 SAP30 SIN3A SIRT6 SLC22A4 SMAD4 SMAD5 SMARCA4 SMC3 SOX13 SOX5 SP3 SREBF2 SSRP1 SUPT5H SUZ12 TCF7L2 TEAD3 TFDP1 TFE3 THRB TRIM24 TRIM28 UBTF WT1 ZBTB11 ZBTB26 ZC3H11A ZFP2 ZFP37 ZFP64 ZNF101 ZNF175 ZNF18 ZNF197 ZNF2 ZNF263 ZNF335 ZNF423 ZNF558 ZNF580 ZNF610 ZNF7

Column: 12969_2025_1114_MOESM1_ESM.xlsx-Supplementary_table2-Unnamed_1
Genes (10): ADM ELF3 FOSL1 GFI1B HP KLF11 MLX MXD4 RERE SLC22A4
